Source: Rummagene, which extracts columns of genes from supplementary tables. Genes are given as human symbols even where the study used another organism, and not in the table's order.

Genes (669): AARS1 ABCE1 ABCF1 ABCF2 ACADVL ACAT1 ACLY ACO2 ACOT7 ACTB ACTG1 ACTN4 ACY1 ADH5 ADI1 ADK ADRM1 ADSL ADSS2 AHCY AIMP1 AIMP2 AKR1A1 AKR1C1 ALB ALDH1A1 ALDH1A2 ALDOA ALDOC ALYREF ANP32A ANP32B ANP32E ANXA1 ANXA2 ANXA5 APEH APEX1 APOC3 APOH APRT ARHGDIA ARPC4 ARPC5L ASF1A ASH2L ASNS ATIC ATP1B3 ATP5F1A ATP5F1B AZGP1 BANF1 BCAT1 BLMH BLVRB BOP1 BPNT1 BRIX1 BTF3 BUD23 BYSL C11orf98 C1QBP CA8 CACYBP CAD CALML5 CALR CALU CAND1 CAPRIN1 CAPZA1 CAPZA2 CAPZB CASP14 CAVIN1 CAVIN2 CCAR2 CCNA2 CCT2 CCT3 CCT4 CCT5 CCT6A CCT7 CCT8 CDC37 CDK1 CFAP298 CFL1 CIRBP CKB CLIC1 CLNS1A CLTC CMPK1 CNDP2 COLGALT1 COPS2 COPS3 COPZ1 CORO1C COTL1 CRKL CRYZ CS CSE1L CSTB CUTA DAP3 DARS1 DBN1 DCD DCTPP1 DDB1 DDX1 DDX21 DDX39A DDX5 DECR1 DHFR DHPS DHX9 DLAT DNAH8 DNAJC2 DNPH1 DOHH DPP3 DPY30 DRG1 DSC1 DSG1 DSP ECM1 EDF1 EEF1A1 EEF1B2 EEF1D EEF1E1 EEF1G EEF2 EIF1AX EIF2A EIF2S1 EIF2S2 EIF2S3 EIF3A EIF3B EIF3D EIF3F EIF3G EIF3I EIF3J EIF3K EIF3L EIF4A1 EIF4B EIF4G1 EIF5 EIF5A EIF5B EIF6 ELOB ELP1 ELP3 ENO1 ENO2 ENOPH1 ENSA EPRS1 ERH ERP44 ETF1 EXOSC2 EXOSC4 EZR FAM194C FANCM FARSA FARSB FASN FAU FBL FDPS FEN1 FERMT3 FH FKBP3 FKBP4 FKBP5 FLG2 FLNA FNTA FSCN1 FUS G3BP1 G6PD GAGE13 GALE GANAB GAPDH GARS1 GART GDI1 GFUS GLB1 GLO1 GLOD4 GLUL GMPR GNPDA1 GNS GPI GPS1 GSTO1 GSTP1 GTF2F1 GYG1 H1-2 H1-4 H4C1 HARS1 HAT1 HBA1 HBE1 HBG1 HBG2 HBZ HDLBP HEBP2 HINT1 HMG20B HMGB1 HMGB2 HMGCS1 HNRNPA2B1 HNRNPAB HNRNPC HNRNPD HNRNPDL HNRNPF HNRNPH1 HNRNPK HNRNPM HNRNPU HPRT1 HSD17B10 HSP90AA1 HSP90AB1 HSP90B1 HSPA4 HSPA4L HSPA5 HSPA8 HSPA9 HSPB1 HSPD1 HSPE1 HSPH1 HTATSF1 HUWE1 HYOU1 HYPK IARS1 IARS2 IDE IDH1 IGF2BP1 ILF2 ILF3 IMPDH1 IMPDH2 IPO4 IPO5 IPO7 ISYNA1 JMJD6 JUP KARS1 KHDRBS1 KPLCE KPNA2 KPNB1 KPRP KRT1 KRT10 KRT13 KRT14 KRT16 KRT17 KRT18 KRT19 KRT2 KRT3 KRT5 KRT6A KRT6C KRT76 KRT78 KRT8 KRT9 LAMP1 LAP3 LARP1 LARS1 LCN1 LDHA LDHB LONP1 LRPPRC LRRC47 LSM1 LSM2 LSM3 LSM6 LSM8 LTA4H LTF LUC7L2 MAP4 MAP7D3 MAPK1 MAPK1IP1L MAPRE1 MARS1 MAT2A MCM2 MCM3 MCM4 MCM5 MCM6 MCM7 MDH1 MDH2 MIF MINDY3 MRGPRG MRI1 MRPS27 MRTO4 MSN MTHFD1 MTHFR MUCL1 NAA15 NACA NANS NAP1L1 NAP1L4 NAPRT NARS1 NARS2 NASP NDUFAB1 NFU1 NME1 NME2 NMT1 NOB1 NOLC1 NPEPPS NPM1 NPM3 NQO2 NRDC NSUN2 NUCLEOLIN NUDT5 NUMA1 NUTF2 OAT OLA1 OTUD6B P3H1 P4HB PA2G4 PABPC1 PABPC4 PABPN1 PAFAH1B3 PAGE5 PAICS PARK7 PARP1 PCBP1 PCBP2 PCNA PDAP1 PDHB PDIA3 PDIA4 PDIA6 PDXK PEX19 PFAS PFKP PFN1 PGD PGK1 PIP PKLR PKM PLIN3 PNO1 PNP POLR2H PPA1 PPARD PPAT PPIA PPIB PPIL1 PPP2CA PPP2R1A PPP4C PPP5C PRAME PRDX1 PRDX2 PRDX3 PRDX6 PREP PRKCSH PRKDC PRMT1 PRMT5 PRPS1 PRPS2 PRPSAP1 PRSS3 PSAT1 PSMA1 PSMA2 PSMA3 PSMA4 PSMA5 PSMA6 PSMA7 PSMB1 PSMB2 PSMB3 PSMB4 PSMB6 PSMB7 PSMC6 PSMD11 PSMD2 PSME2 PSMG1 PTBP1 PTGES3 PTMA PTPN22 PUDP PUS1 PUS7 PYCR1 PYCR2 QARS1 QPRT QTRT1 QTRT2 RAB10 RAB7A RABIF RACK1 RAN RANBP1 RARS1 RBBP4 RBM39 RBX1 RCC2 RNH1 RO60 RPL10 RPL10A RPL11 RPL12 RPL13 RPL13A RPL14 RPL15 RPL17 RPL18 RPL18A RPL19 RPL21 RPL22 RPL23 RPL23A RPL24 RPL27 RPL27A RPL28 RPL29 RPL3 RPL30 RPL31 RPL32 RPL34 RPL35 RPL35A RPL36 RPL37A RPL38 RPL4 RPL5 RPL6 RPL7 RPL7A RPL8 RPL9 RPLP0 RPLP1 RPLP2 RPS10 RPS11 RPS12 RPS13 RPS14 RPS15 RPS15A RPS16 RPS17 RPS18 RPS19 RPS2 RPS20 RPS21 RPS23 RPS24 RPS25 RPS26 RPS27 RPS27A RPS28 RPS29 RPS3 RPS3A RPS4X RPS5 RPS6 RPS7 RPS8 RPS9 RPSA RRM1 RTCA RUVBL1 RUVBL2 S100A7 SARS1 SBDS SDF2L1 SERBP1 SET SF3B3 SFPQ SGTA SH3BGRL3 SHMT2 SLC1A5 SLC44A1 SLIRP SMS SNAP29 SND1 SNRPD1 SNRPD2 SNRPD3 SNRPE SNU13 SOD1 SPTA1 SQSTM1 SRM SRP14 SRP9 SRSF1 SRSF10 SRSF11 SRSF2 SRSF3 SRSF4 SRSF5 SRSF7 SSB ST13 STIP1 STMN1 SUB1 SYNCRIP TALDO1 TARS1 TCP1 TFRC TGM2 THUMPD1 TIMM44 TKT TMSB10 TMSB4X TNPO1 TNPO3 TP53RK TPD52L2 TPI1 TPP2 TPRKB TRA2B TRAP1 TRIM28 TRMT1 TRMT112 TRMT2A TRNT1 TSLIG1 TSN TSNAX TSPYL2 TSR1 TSSK4 TTLL12 TUBA1B TUBA1C TUBA4A TUBB TUBB4B TUBB6 TUFM TXN TXNRD1 UAP1 UBA1 UBA2 UCHL3 UPF1 UROD USP15 USP39 USP5 USP7 VARS1 VAT1 VCP VIM WARS1 WDR1 WDR4 WDR77 XPO1 XPO5 XPO7 XRCC5 XRCC6 YARS1 YBX1 YBX3 YTHDF2 YWHAB YWHAE YWHAG YWHAH YWHAQ YWHAZ ZC3H15
Column: ac2c00391_si_002.xlsx-IPISA_SmallSampleAmount-Gene_names
Caption: ac2c00391_si_002.xlsx

Paper: PMC9118197
